Paper: PMC6731306
Gene lists read by software from the paper's tables and supplementary files (Rummagene). Names were converted to human gene symbols, whatever the organism studied; row order is not kept.

Column: 41598_2019_49183_MOESM2_ESM.csv--Gene_name
Caption: A total of **2**  Supplementary Table 2
Genes (206): ACAN, ACP5, ACTB, ACTC1, ACTN4, AEBP1, AFP, AHSG, ALB, ALPL, ANGPTL2, ANXA1, ANXA5, APOA1, APOA2, APOA4, APOC2, APOE, APP, ASPN, B2M, BGN, BSG, C1QA, C1QB, C1QTNF3, C2, C3, C9, CALR, CCDC80, CCN2, CD44, CDH1, CFH, CHAD, CHGA, CILP2, CKAP4, CLEC11A, CLEC3B, COL10A1, COL11A1, COL11A2, COL12A1, COL14A1, COL15A1, COL16A1, COL18A1, COL1A1, COL1A2, COL22A1, COL2A1, COL3A1, COL5A1, COL5A2, COL6A1, COL6A3, COL9A1, COL9A2, COL9A3, COMP, CPE, CRP, CSN1S1, CSN2, CTHRC1, DCN, DNAH9, DNAJC3, DPT, DSP, ECM2, EDIL3, EEF1D, EMILIN1, ENO1, EPYC, EZR, F10, F2, F7, F9, FBLN7, FMOD, FN1, FNDC1, FRZB, GANAB, GAPDH, GC, GSN, HAPLN1, HNRNPA1, HNRNPA2B1, HSP90AA1, HSP90AB1, HSP90B1, HSPA5, HSPG2, HTRA1, IBSP, IGF1, IGF2, IGFALS, IGFBP1, IGFBP3, IGFBP5, ITGA10, ITSN2, JUP, KAZALD1, KERA, KNG1, KRT1, KRT10, KRT14, KRT16, KRT17, KRT2, KRT33B, KRT5, KRT6A, KRT6B, KRT6C, KRT9, LAMB2, LECT2, LMNA, LOX, LOXL2, LOXL3, LOXL4, LRRC17, LUM, MATN1, MATN2, MATN3, MATN4, MBL2, MFGE8, MMP13, MMP2, MSN, NID2, NUCLEOLIN, OGN, OLFML1, OLFML3, OMD, OSTF1, P4HB, PAM, PCOLCE, PDIA4, PDIA6, PGK1, PKM, POSTN, PPIB, PRDX1, PRELP, PROC, PROS1, PRSS1, PTGFRN, PTMA, PTN, RARRES2, RBP4, RPGR, RPL5, RPS14, S100A11, SDK2, SERPINA1, SERPINA3, SERPINC1, SERPIND1, SERPINF1, SERPINH1, SFRP2, SLC8A3, SPARC, SPON1, SPP1, SPP2, SRPX2, ST13, TAGLN2, TGFB1, TGFBI, THBS1, THBS2, THBS3, TIMP2, TNC, TNN, TPM3, TTR, TUBB, UBA52, VAC14, VIM, VIT, VTN

Column: 41598_2019_49183_MOESM4_ESM.csv--Gene_name
Caption: Supplementary Table 7
Genes (143): ACAN, ACP5, ACTB, ACTN4, AEBP1, AFP, AHSG, ALB, ALPL, APOA1, APOA2, APOA4, APOE, APP, ASPN, B2M, BGN, C3, C9, CALR, CCDC80, CD44, CDH1, CFH, CHAD, CHGA, CLEC11A, CLEC3B, COL10A1, COL11A1, COL11A2, COL12A1, COL14A1, COL15A1, COL1A1, COL1A2, COL22A1, COL2A1, COL5A1, COL5A2, COL6A1, COL6A3, COL9A1, COMP, DCN, DPT, ECM2, EDIL3, EMILIN1, EZR, F10, F2, F7, F9, FMOD, FN1, GANAB, GC, HAPLN1, HNRNPA1, HSP90AB1, HSP90B1, HSPA5, HSPG2, HTRA1, IBSP, IGF1, IGF2, IGFALS, IGFBP1, IGFBP3, IGFBP5, KAZALD1, KERA, KNG1, KRT1, KRT10, KRT14, KRT16, KRT2, KRT5, KRT6C, KRT9, LAMB2, LECT2, LMNA, LOX, LOXL3, LOXL4, LRRC17, LUM, MATN1, MATN2, MATN3, MBL2, MFGE8, MMP13, MMP2, MSN, OGN, OLFML1, OLFML3, OMD, P4HB, PAM, PCOLCE, PDIA4, PDIA6, PKM, POSTN, PPIB, PRELP, PROS1, PRSS1, PTMA, PTN, RBP4, RPGR, SDK2, SERPINC1, SERPIND1, SERPINF1, SERPINH1, SFRP2, SLC8A3, SPARC, SPP1, SPP2, ST13, TGFB1, TGFBI, THBS1, THBS2, TIMP2, TNC, TNN, TPM3, TTR, TUBB, UBA52, VIM, VIT, VTN
